Gene lists read by software from the paper's tables and supplementary files (Rummagene). Names were converted to human gene symbols, whatever the organism studied; row order is not kept.

Genes (16): CCL2, CCL5, CXCL10, IL10, IL13, IL15, IL17A, IL1RN, IL2, IL4, IL5, IL6, IL7, IL9, TNF, VEGFA
Column: 12879_2018_Article_3115.nxml--Unnamed_0

Paper: PMC5941637
